Paper: PMC5027585
Source: Rummagene, which extracts columns of genes from supplementary tables. Genes are given as human symbols even where the study used another organism, and not in the table's order.

Column: srep33516.nxml--Protein
Caption: a VDAC dimer, and we analysed them by mass spectrometry. The results summarised in **Table 1**  Mass spectrometry analysis of TSPO2 and VDAC immunoreactive band, isolated from SDS-PAGETSPO2VDAC1VDAC2VDAC3ANT1ANT2ANT3ANT4
Genes (7): VDAC3, VDAC2, SLC25A5, TSPO2, VDAC1, SLC25A6, SLC25A31
